Gene lists read by software from the paper's tables and supplementary files (Rummagene). Names were converted to human gene symbols, whatever the organism studied; row order is not kept.

Genes (7): GRIK1, GRIK2, GRIK3, GRIK4, GRIK5, NETO1, NETO2
Column: 41598_2019_Article_55635.nxml--Gene
Caption: The pipeline followed for the genetic analysis is presented in Fig. **1**  LoF and damaging missense variants identified in the discovery and replication phases as significantly associated with disease risk. Variant location, type of variant, MAF and allele counts for affected cases, controls and population controls (ExAC cohort), diseases diagnosis, p-values for association and Odds Ratios are presented. Abbreviations: ASD, Autism spectrum disorder; ExAC, Exome Aggregation Consortium; ct, (allele) count; Diag, diagnosis; Gen ct, genotype count; ID, intellectual disability; Inf, infinity; MAF, Minor Allele Frequency; Mis, missense variant; Non, nonsense mutation; OR, Odds Ratio; PSC, premature start codon gain; Scz, schizophrenia; Scz-ID, dual diagnosis of schizophrenia and ID; SpA, splice acceptor variant; SpI, splice intronic variantFIRST DISCOVERY PHASEGRIK1GRIK3GRIK4GRIK5NETO1SECOND DISCOVERY PHASEGRIK2ExAC REPLICATION FOLLOW UP (1)ExAC REPLICATION FOLLOW-UP (2)NETO2

Paper: PMC6915710
